Gene lists read by software from the paper's tables and supplementary files (Rummagene). Names were converted to human gene symbols, whatever the organism studied; row order is not kept.

Genes (7): GFAP HOPX LEF1 PROX1 SLC1A3 SOX2 SOX9
Column: DNEU-82-565.nxml--Antigen
Caption: For immunofluorescence, samples were incubated in blocking solution (**1**)  List of primary antibodies usedLEF1GFAPGLASTHOPXKi67PDGFRaPROX1REELINSOX2SOX9

Paper: PMC9826121
